Paper: PMC7217206
Source: Rummagene, which extracts columns of genes from supplementary tables. Genes are given as human symbols even where the study used another organism, and not in the table's order.

Column: STEM-38-683-s005.docx-2-Fold_Change_in_transcript_levels
Caption: 30 seconds. Primer sequences, primer amplification efficiencies, and product sizes are listed in Tables **S1**  Table S1 Sequence of primers of different genes used for real time PCR. Table S2: Sequence of primers of different genes used for cloning. Table S3: Fold change in transcript levels of different genes when HPRT1 was used as a reference gene. Table S4: Primer amplification efficiency and product size of each primer used for qRT PCR  Click here for additional data file
Genes (18): ASCL1 DCX DNAH8 FIS1 GFAP MAP2 MEF2A MFN1 MFN2 NDUFA3 OPA1 POU5F1 ROBO2 SDHB SIRT1 SOX2 SPOCK1 TFAM

Column: STEM-38-683-s005.docx-3-Genes
Genes (18): DCX FIS1 GFAP HPRT1 MAP2 MEF2A MFN1 MFN2 NDUFA3 OPA1 POU5F1 ROBO2 RPL13A SDHA SIRT1 SOX2 SPOCK1 TFAM
